Paper: PMC11885584
Gene lists read by software from the paper's tables and supplementary files (Rummagene). Names were converted to human gene symbols, whatever the organism studied; row order is not kept.

Column: 41420_2025_2377_MOESM4_ESM.docx-0-Primary_antibodies
Genes (8): CD68 COL1A1 IL6 NOS3 PECAM1 PLAU SERPINE1 TCEAL1
